Gene lists read by software from the paper's tables and supplementary files (Rummagene). Names were converted to human gene symbols, whatever the organism studied; row order is not kept.

Genes (10): RAB7A LTAP1 SNRPD3 GPI PSMB2 VPS29 GAPDH EMC7 PSMB4 CHMP2A
Column: main.nxml--House-keeping_gene; mmc1.docx-0-House-keeping_gene
Caption: the deficiency or inhibition of nicotinamide adenine dinucleotide phosphate oxidase 2 (NOX2) [79] decreases (**Table 7**)  Antioxidant transcription factor nuclear factor erythroid 2–related factor 2 (Nrf2) deficiency upregulates some trained immunity enzymes and endothelial activation genes although the cell types used in the microarray analyses were not matched. These results suggest that antioxidant Nrf2 inhibits both trained immunity pathways and endothelial activation pathwaysMus musculusHMGCS1IDI1IGF2LSSHMGCRACLYACSL5IDH1S100a4MMABIGFBP5SLC2A6ICAM1QpctlCALD1

Genes (22): PGM1 IL33R ZNF185 ALDOA PGK1 FADS2 PKM PGAM4 ENO3 IGF2 ACSL5 ACAT1 PFKL HMGCS1 MVD TMEM158 ACLY IL32 PCK2 ST6GALNAC1 PFKFB2 SLC2A6
Column: main.nxml--GEO_dataset_ID; mmc1.docx-17-Gene_symbol

Genes (13): HMGCS1 ICAM1 IGFBP5 MMAB IDI1 IDH1 ACSL5 ACLY CALD1 IGF2 SLC2A6 LSS HMGCR
Column: main.nxml--Species

Genes (70): PDHA2 ENO3 PGM1 PKLR ADH1A PDHA1 ALDH1A3 LDHB GAPDH ALDOB SLC2A2 PKM LDHAL6A PFKM LDHC PFKP ADH5 DLAT ALDH1B1 ALDH3B2 PCK1 ADH1C G6PC1 LDHA ALDH3B1 PANK1 GCK ADH1B GPI GALM HK1 PFKFB1 ADH7 DLD PFKFB3 HK3 ADPGK PFKFB4 PGAM1 ADH4 ALDH3A1 ALDH3A2 PCK2 BPGM ACSS2 HK2 ALDOC G6PC2 TPI1 PFKFB2 PGK2 PGAM2 ENO2 PDHB PGK1 GAPDHS ADH6 FBP2 ALDH7A1 ALDOA FBP1 PGAM4 PFKL ENO1 LDHAL6B HKDC1 ALDH9A1 ALDH2 AKR1A1 PGM2
Column: mmc2.docx-0-ACSS1; mmc1.docx-19-ACSS1
Caption: Multimedia component 2

Genes (6): IDI1 MVD HMGCS1 HMGCR PMVK MVK
Column: mmc2.docx-2-ACAT1; mmc1.docx-21-ACAT1
Caption: Multimedia component 2

Genes (14): DENND2A IGFBP5 PLA2G4C CDRT4 MMAB TMEM158 SLC2A6 FADS2 ZNF185 IL32 LSS ICAM1 IGF2 ST6GALNAC1
Column: mmc2.docx-3-Gene_Symbol; mmc1.docx-22-Gene_Symbol
Caption: Multimedia component 2

Genes (16): AHNAK2 C1orf226 KIF19 PLBD2 ANKS3 TRRAP PPFIA3 PDP2 ITGA11 BICRA NEURL1B UBR4 ADA2 NPTX1 ZFHX3 NFATC2
Column: mmc2.docx-5-Gene_Symbol; mmc1.docx-24-Gene_Symbol
Caption: Multimedia component 2

Genes (14): ALDH3A1 PFKFB2 GCK GALM PGM1 ENO3 PGAM4 ALDOA PKM PDHA1 PFKL PFKFB4 PCK2 PGK1
Column: mmc1.docx-1-Gene_Symbol; mmc1.docx-7-Gene_Symbol
Caption: Multimedia component 1

Genes (6): IDI1 HMGCR HMGCS1 MVK MVD ACAT1
Column: mmc1.docx-2-Gene_Symbol; mmc1.docx-8-Gene_Symbol
Caption: Multimedia component 1

Genes (6): ACSL5 BCAT2 ACSL1 HADH IDH1 ACLY
Column: mmc1.docx-3-Gene_Symbol; mmc1.docx-9-Gene_Symbol
Caption: Multimedia component 1

Genes (5): CCL2 CSF2RB IL6 MMP2 MMP9
Column: mmc1.docx-10-Trained_immunity_readouts
Caption: Multimedia component 1

Genes (15): HMGCS1 LSS ICAM1 SLC2A6 HMGCR IDH1 CALD1 ACSL5 ACLY IGF2 PFKFB2 IDI1 MMAB IGFBP5 PFKL
Column: mmc1.docx-18-Gene_symbol
Caption: Multimedia component 1

Paper: PMC6543097
